Paper: PMC6235022
Source: Rummagene, which extracts columns of genes from supplementary tables. Genes are given as human symbols even where the study used another organism, and not in the table's order.

Column: oncotarget-09-35623-s003.xls-Sheet1-Unnamed_4
Caption: custom Ampliseq panel (Thermo – Fisher Scientific, Paisley, UK). Panel targets are shown in **Supplementary Table 8**
Genes (53): ACVR2A, AKT1, ALK, APC, ARID1A, ATM, BAP1, BRAF, BRCA1, BRCA2, CDH1, CDKN1B, CDKN2A, CHEK2, CTNNB1, EGFR, ERBB2, ERBB3, ERBB4, FAT1, FAT4, FBXW7, FGFR1, FGFR2, HRAS, IGF1R, KRAS, LRP1B, MAP2K4, MET, MLH1, MSH2, MSH3, MSH6, MYC, NBN, NRAS, PALB2, PARP1, PIK3CA, PMS2, POLE, PTEN, PTPRT, RB1, RNF43, SMAD3, SMAD4, SOX9, STK11, TP53, TPR, TSN
